Gene lists read by software from the paper's tables and supplementary files (Rummagene). Names were converted to human gene symbols, whatever the organism studied; row order is not kept.

Genes (1319): PPP1R15B FAM89B LRRC4 EHD1 CHPF FZD1 DCTN1 PINK1 TNFRSF11A AK1 UBALD2 TMEM167B NDUFS7 KRI1 DISP2 MRPL35 ADAM15 PTGES3 ENC1 CFL1 FBXL16 PRKAR1A CD63 UQCRQ RFK OPRM1 DNM1 B4GAT1 PIK3R2 POLE3 NOL6 COPS9 TOB2 H2AX PLPPR2 CACTIN DGCR2 MAP2K2 CDK5R1 ZMAT2 RPS21 PM20D2 PFKM OGFRL1 TSPYL4 LEPROTL1 STOML2 DDN F12 NACAD SPRING1 CBX5 PCNA TPPP3 EIF5 PFKP DERL2 TOLLIP RGMB PRELID3B FASN HPCA MYOT PSMA2 EIF3M PNMA6A SLC60A1 EFNA3 PGAM5 TMEM47 PNMA1 CELSR3 METTL26 UBE2Q1 SYP RNF7 HS6ST1 BCAP31 TOB1 NR1D1 RPS19 LRCH4 RNASEH1 COASY OCRL AKT1 DDX6 WDR82 CHERP ZXDB TMEM271 SPRYD3 DSTYK ZPR1 SOD1 GABRG2 PSMC5 FADS3 FAM53C VPS11 NAP1L3 KCNJ12 STX1B ADGRB2 LARP6 RNF187 FXR2 YIPF5 MEA1 CENPB SNRPD2 GNG3 THAP11 HEBP2 FAM199X MRPS18B CASP3 BLOC1S6 UBE2A ATP6V0C LRIF1 CHMP5 KLF6 RHBDD2 SNX12 UBALD1 KIF5A ACTG1 C11orf68 RNF141 TAPBP PIP4K2B RAB5C DPP7 TBCC PJA1 RAD21 KCTD13 MRPL42 POLR2I SSRP1 IRF2BPL CXorf38 MEF2D VAMP2 BCL7B ARPC5 FAM171B TSPYL1 TLNRD1 PPP1R8 ATP6V1G1 YWHAB TSPYL5 COX6A1 CELSR2 POLE4 GNA11 CKB ZFAND5 PIAS3 LACTB2 TMBIM6 PELI1 C9orf78 PPM1M PURA NME1 VBP1 NT5DC2 FGF13 EFHD2 LAMTOR1 ARL2 FUZ STMN4 ZCCHC3 C1orf115 ISLR2 PIP4P1 KDM5C SLC25A3 ARF1 SCOC BAG1 IKZF5 GPNMB PCYT1B RUNDC1 SPAG1 KDELR1 SSU72 RAB1B GTF2H5 NUDT3 UBE2L6 HNRNPLL PRELP NME6 PSAP LYPLA1 CDC50A DVL3 FAIM2 ASB6 IER5L NDUFS5 MTF1 G3BP2 B4GALT3 LAMTOR5 POFUT4 RPP21 CSRNP2 EHMT2 SSTR1 EBAG9 PUF60 OPRL1 ATG9A MIIP MANEAL RLIM ZBTB44 TMEM151B GPR12 TLN1 MAGEE1 ZBTB18 RPL15 UCHL1 IGIP CLCN7 RNF112 ZNF280B USF2 KCTD2 ABT1 ALDH9A1 SLC9A6 ZNF689 TAGLN3 TMEM158 KIF3C ATG13 MRFAP1L1 CDIP1 CRYAB FXYD6 USP27X STEAP2 CHPF2 EEF2 C2CD4C PFDN2 RIGI CAMKV ARL2BP SCAMP3 BRD3OS CGGBP1 TECPR1 MZT1 SCAMP5 UBE2S ZNF699 PHAX TUBB4B RIMS3 MAF SLITRK2 PRR36 DTX3 GMFB HTR1F RPS23 TUSC2 VCP SCD MUL1 INAFM2 CALM3 FAM107A COXFA4 IFIT2 SPATA31H1 SLC35B4 SLC4A8 CBLL1 CLCN6 FBXO44 EMC4 MAML2 CNIH2 RADX SKIL LGI3 COX6C ILF2 ABCF2 ANLN KCNK12 NCOA5 TLCD4 ARF3 WBP2 H2AZ1 CANT1 GPRIN1 PABPC1 SIGMAR1 PER1 ASIC3 PUM1 RPL12 GPR88 BTG1 CCNT1 PTMA CLPTM1 USF3 TWF1 TMEM115 GSTP1 NEK7 GPM6B AAMP ZNHIT3 FBLL1 ROBO1 UBE2N CX3CL1 RPL28 TCEAL7 DEK UROS MADD NCS1 RAB6B BRMS1L TAF6 EIF1AX DSEL POP7 NUCKS1 PQBP1 PHF1 PRSS23 RSL24D1 MBOAT7 APLP2 C5orf15 SMIM29 BUB3 SCAF1 HNRNPA0 USP21 AMD1 PRKCSH SC5D GABARAP DYNLT3 BRI3BP ARL6IP1 SF3B6 SLC7A14 MLST8 SRSF9 RASD1 GNG2 TFAM STRN4 ARHGAP23 GPS2 PRDM4 GNG10 PJA2 MTSS1 ATP6V1E1 FNDC9 RPL23 PRDX5 NUDT21 UBXN6 PLEKHA3 RUNDC3A MYL6 NCDN TBCB PRXL2B PEBP1 LRRC14 EIF5A2 UQCRB GNAS AP3M2 FAM217B KCNA4 GTF3C6 RPS6KA5 MPLKIP GMPR2 APC2 H2AC25 PPP2R1A PNPLA2 SEMA6B PCBP1 B4GALT2 CISD2 SRXN1 YPEL3 CACNB1 PCDH20 GRB2 PRDX1 MTA1 ADISSP LONRF2 YEATS4 DYNLRB1 TMEM237 UBL5 BICD2 ISY1 EIF4A2 ZNF281 DEDD2 MIS18A SRPRB BEX1 KIAA1143 HSPA1B TNFSF12 CRIP2 UBTF MYH14 USP5 SLU7 TELO2 ALKBH5 EPN1 FKBP1A NKIRAS1 ZBTB6 NELFB RBM18 DVL1 NDUFAF4 L1CAM MYCBP TPPP ELK1 HENMT1 GRM2 UBC HNRNPAB BHLHE22 PDE11A FKBP5 RAC3 RPS11 BRK1 RPL29 PRDM8 SLA INA TOMM22 CNR1 AKAP5 C5orf24 LSM4 FYTTD1 PLEKHO1 GTF2H2 DPF1 SHTN1 RNF6 NR2F1 MRPL27 CAMK2B ZMAT3 CHGB NRGN LY6H TKT ARFIP2 ST8SIA3 IDS NCKIPSD TUBGCP4 RPUSD1 SET EXOSC6 GNAZ ZCCHC18 SMIM26 CXXC4 S100A6 AMER2 ISOC1 RPS15 JUND CCM2L ZNF768 C12orf57 WDR74 RUSC1 DDX3Y MYDGF NLRP1 PSMA4 TAOK2 SMPDL3A C1QL3 ID2 COPS8 CDK5 MFSD2A FAM8A1 APLP1 CTSF LRFN4 SLITRK5 FGFR1OP2 ZFY RNF41 AJM1 CCDC117 NUDT11 CTSB ZNF546 RAB3A MAPK8IP2 ZBTB7A SMAD4 PTPRN HSPA1A EIF4EBP2 ZMYND19 SUGT1 CLUH BTG3 PYGO2 CNP NECTIN1 CSPG5 PIANP DBR1 FAABTP WDR83OS HAX1 PEX19 RNF220 LYPLA2 NUTF2 GPR22 PA2G4 ATP6V0E2 DNAJA1 SRI RANBP6 PLPPR3 RPS16 MEIS1 RAB11B SUMO3 OTUD1 DMTN CROCC DPM3 ARLN MAGEH1 MRPS23 EGLN2 SPATA2 ARAF H1-0 RPL8 RABEP2 ALG10 PPP1CC RPS6KA2 SYT4 SCGN FOXG1 NNAT SLC2A12 RAD23A DR1 PSD BOK PNMA8A PHYHIP DIRAS1 CDK16 CADM3 SRSF2 FYCO1 GLRX5 VHL PARK7 ORMDL1 CSNK1E SLBP SYS1 ARHGDIA SYNGR3 RAC1 NFKBIA RPS19BP1 ANAPC11 FMO5 YOD1 IGFBP5 SYT11 KLHL36 MIEN1 CBX6 SLITRK1 ATP6V1F EIF4G1 ZNF428 IP6K1 UBE2M TXN2 CCDC106 MIDEAS STK11 CIC SPRY2 ASPNAT MAZ ACLY NTSR1 C1orf122 TRIM28 IMPA1 CNTN2 KIAA0408 POLR2J EIF3I PGRMC1 BRD8 RAP2A DOCK5 RBM22 KBTBD8 RAB9A IPO7 KLHL9 ACTB WDR1 CCT2 AUP1 RPLP0 RAB35 BTBD6 SEPHS2 DEGS1 LCA5L ZNF436 H3-3B RPS17 GIT1 GABRQ HLF FKBP8 BAIAP2 IRS2 RPL4 HNRNPH2 DNAJC12 NAPB CCNI PRRT1 CEP41 SPCS1 R3HDM4 CTR9 SLITRK4 PWWP3B DBNDD2 BBLN OTUB1 BOP1 NOTCH2 MYADM ASF1A CFL2 CRIPT POLR2A PTGR1 ITGB8 TMED9 RITA1 ECH1 BAIAP3 C18orf32 TXN ARPP19 DNAJC8 TLE1 ATXN7L3 HMGN4 FAM117A SMC2 IMP4 CHN1 PMFBP1 DUSP3 CHMP1A HPCAL4 SPOP PPIF NRXN2 DBI PIP4K2C AMOTL2 GLUL PFN1 PEG10 ZBTB14 PTMS CHMP4B HIPK1 BLOC1S4 PITPNB LRRC59 PSMB3 CDK2AP1 SGCB RAN GORASP1 ABHD14A RPL35 SLC38A2 CCDC178 CLTB TMEM70 NUP58 SELENOK PDGFA PDZD4 LRRTM2 CNST CTSD BAD KLHDC3 TSPAN17 KLC1 CUL4B MESP1 YIPF3 FTH1 ELAVL1 CRKL USP53 XIAP ADRM1 UBA1 PCNP SEPTIN8 BNIP3 C12orf42 RGS9 JPH4 WBP4 CPTP CDIPT ZFTA UPF1 TMEM109 RPS20 NAA60 PNMA8C YWHAZ GPR137 RPS3A PREB GHITM DHRS7 CCDC107 KISS1R SKP1 PEA15 MAP7D1 CTBS MGAT3 SRSF3 SMIM13 AKIP1 PNRC1 PRKAR1B BHLHE41 AASDHPPT CEP170B TEF SLC22A17 CASKIN1 DYNLL2 H3-3A HTRA1 UQCRFS1 HECTD3 ZNF24 RMI1 CCDC124 ANAPC2 TSR2 GPD1 STX1A ZNF365 BECN1 BBS10 FTL MAP1S FTSJ1 PSMC3 SURF6 B3GALT6 DOHH BLOC1S5 CD2BP2 MORF4L1 TMEM151A SUMO1 CSK CYB5D1 ATRAID MAST3 ZDHHC9 CDC34 DRD1 ATP5PF IRF3 AP2M1 LY6E RPS28 HDAC11 DEDD NGB TMA7 SAMHD1 ANXA5 MRPL34 NPTXR TTC9B AGAP3 USP11 ARL5B OAZ1 CAMK2N1 GALNT16 GABARAPL2 NDUFA8 ANKRD40 FEM1B USP19 DUSP26 RPL22 BAG4 DDX54 PCMT1 CHCHD2 KMT2D EIF4G2 MMP24OS PRNP STMN2 EMD ADH5 EIF4A3 BSDC1 DYNLL1 ORAI2 DPH3 CEBPB DDX3X SMCR8 NEURL4 NDUFC1 SOWAHA CERS2 YWHAQ NKAP DEAF1 RAP2C TIMP2 PSMD11 HIP1R SIRPA KCNIP2 SNRPC GTF2A2 SYF2 YTHDF2 RTL8C TOMM5 IFI6 ADO GTF3C4 GRINA CD24 DNAJB2 UBQLN2 PANX1 DHFR FSCN1 ERH GPX4 TMED7 FN3KRP WASF3 PRKAR2B COPRS ISOC2 MAP1B TCEAL2 ZCCHC12 KBTBD6 C14orf132 MYL12B PNMA2 CCK GSTM3 EGR3 RPS5 SORT1 WDR47 EI24 OSTC POLR2E HSPA13 PAFAH1B3 CIPC NACC1 C1QBP RETREG2 ATXN7L3B EEF1G SMARCD1 JMJD6 SAMD1 SPRN SDCBP2 SNX17 SNRPE PCGF2 H1-10 IDH3B CYC1 PPP1R26 LMAN2 TMEM126B RNF44 GOT2 ZNF518B CALM2 ZNF646 MCMBP NCOA7 SFT2D2 NPY1R MAPK3 SNPH KIAA0513 MAP4 RGS14 TLE5 QKI CHST2 DUSP8 ATP5MG HNRNPUL1 CFAP90 CHRNB2 RAB5B RABIF TMEM54 TMEM132A ZSCAN21 SPCS3 MRGBP RANBP1 SLC35E1 TMEM126A SPHK2 ARHGAP5 YWHAH RNF139 VPS4A ADAP1 CTXN1 USP22 RRAGA PPDPF SOCS4 PSMA7 RAB2B SNRPB GPR26 ATP5MK CAPNS1 AKIRIN2 PCIF1 C1orf226 OXSM CCZ1 PHLDA3 RSPH14 GRPEL1 ZNF706 NHSL1 CWC15 BANF1 CELF3 POLR2L RNF11 SERINC3 PAFAH1B2 ABHD10 GFER CNPPD1 B3GALT2 NT5C3B AP1S1 PDXP ZNF32 ENO1 PTK2B DPYSL3 RAP2B KDM6B CCT6A SOD2 NGRN TXNDC5 DKK3 MARCKS ALG2 SARAF HNRNPUL2 POLR2K DUSP19 DUS1L MBD3 NDRG4 GIGYF1 FURIN POFUT2 PLEKHB2 DHPS SEPTIN3 PTPA PNRC2 CNNM3 MDH2 OST4 HSP90AB1 PSMD10 PRPF8 TIMM29 FMR1 MAPK8IP1 DGKG CTBP1 POLR1G SUPT5H RSL1D1 PCSK1N MXD4 UBA52 COA7 CDK2AP2 NOPCHAP1 CCN4 ARCN1 PDP1 ARL5A NCBP2 SLC30A1 FUNDC1 DGCR6L FBXO30 TCEAL8 VMA21 RACK1 USP46 TMCC2 TIPARP PPP2CA BAG5 MORF4L2 ABI1 CANX TMEM33 PHF5A PGAP4 ATP6V1G2 MTCH1 SBF1 PCBP2 PKP1 RPS12 SYNCRIP ZNF497 TUSC1 NEUROD2 EIF5A PRRC2B CAP1 DDX23 MRFAP1 TWIST1 MTFR1L RPL27 ADAR SUN2 PTPN23 NOC3L ZFP28 FAAP20 EID1 RPH3A EXOC8 TOMM20 CAMK1G TUFM ACTR1A PGAM1 COPZ1 BAP1 CREBL2 UBE2T NPTX1 CCNQ SEMA7A YY1 RCC2 LIN7C RPL13 SRP14 AP2S1 KIAA2013 KLF16 STUB1 MAD2L1 RPL30 YWHAG SEC62 MID1IP1 DAD1 UBL3 EIF1 CALM1 ZNF483 AVPI1 TMC5 GRAMD1A PCYOX1 EPOP MED22 UBL4A THY1 OSGEPL1 CEP72 PLD3 RYBP RPLP1 TMEM250 VPS72 DNTTIP2 SYN1 EFR3A RTL6 SRP9 DERA B4GALNT1 JTB ATP6V1B2 GRK2 KEAP1 RTL8A CCNO GUK1 TCEAL1 TMEM219 HHIP NDC1 TRMT2A EHD3 CBX3 FKBP3 HSP90AA1 ABHD16A PKIA ITM2B TUBB4A SBDS GRN MAP6D1 ELOB BLCAP RFX3 RNF208 RPL27A CXXC5 RPF1 RTP5 TMEM147 BTF3 VCPIP1 FLII FKBP9 GPS1 DPYSL4 RFTN2 PHF24 C3orf18 MAP1LC3B UHMK1 GSK3A TSEN34 ZNF358 BCL6 H2AZ2 KIAA1191 GADD45GIP1 PHF10 MIEF2 ST6GALNAC6 UROD ENTPD6 SNRPG DAZAP2 CXCL12 RXRB LNPEP RPS8 EID2 E2F4 FKBP1B BCL2L2-PABPN1 DENND4B ATN1 PPP4R2 LASP1NB MLF2 ANAPC13 TOR3A EFNB3 YPEL5 HYCC1 DIAPH3 MAF1 ITGAV SLC6A8 CAMLG CCSAP KHSRP CPAMD8 ARL8A POLR2M THRA EPM2AIP1 SLC25A22 SH3BP5L ZNHIT1 DDAH2 BSG RPS29 HIPK3 MSL3 COX4I1 IRF2BP2 MTPN DUSP14 HNRNPA3 RAD1 SERINC1 ARL6IP5 TSC22D3 SOX9 RGS2 DEMA1 FBXL3 PPM1K AGPAT1 GTF2F1 TMEM106B TMEM59L AP1B1 CCDC184 TMEM130 PURB NBL1 GLRX2 TGOLN2 ARL4A SDR39U1 ZNF770 LTBP3 GPR39 HEXIM1 KDM7A SHISA5 TTC33 APBB1 EEF1D PRIM1 INPPL1 NR2C2 NAP1L5 ATP1B1 TRMT1 JUN KCTD17 IP6K2
Column: ALZ-21-e70012-s027.xlsx-S19_PD_DLB_Exc7_DEGs-Table_S19_PD_vs_DLB_Exc7_cluster_DEGs

Genes (1630): SNX19 CINP ADAMTS16 CEP170B FRRS1L GRIA3 RNF44 DMGDH NECAB2 SRP9 CCT3 NDUFB5 KCNC1 GPR85 THRA DDAH1 TTC7A BEX3 ARMCX5-GPRASP2 RAB3C RAP1GAP ZNF567 INPP5F EIF1AX TMEM106B EPHA3 VCF1 CCND2 YWHAB OCIAD1 NR2F1 LMO4 CDK5R1 SPTBN1 USP11 RASL10A RIPOR1 SCG3 EIF5A HNRNPM EGFL7 COPS8 GNG3 HIF1AN KIAA1191 CYB5R4 SLC6A7 RPS4X CCDC25 SNRNP200 C2orf76 SEPTIN7 DEK AMFR DYNC1I1 EPHX4 ATP2A2 PSMD1 HNRNPF GRB10 REXO4 NAPB IL6ST SELENOT SYNGR1 APLP1 FZD3 WASHC2A UBE3A SYNPO VRK1 MFSD6 FAM131B CHURC1 RABIF EEF1A2 EEF2 OBSL1 MAP1LC3A HADHA CCDC85A CEP15 SLC35D1 CSNK2B TMEM219 COQ10B DPY30 HNRNPA2B1 ACSL3 ICE1 ATP1B1 GALNT7 GABRG2 MAPT PDIA5 RPL18 CPEB1 ZMYM2 RAB14 UBQLN4 PDE5A SCOC SLC4A8 CD47 ANKUB1 STUB1 NUBP1 KIF5A PPDPF FAM221A PNMA8C GOLPH3 H1-0 NETO1 PURG UVRAG CAMK2G TSG101 ZBTB4 SH3GLB1 NNT PHAX RPL7L1 WDR17 RPLP2 RPL34 FAIM2 INTS10 REPS2 TRIM44 UBE2J1 TMEM132A RAB11FIP4 MAPK1 TXNL1 AGPAT4 ANKRD40 NLN THOC3 THY1 DDHD1 GABRA1 SLC23A2 RETREG2 NOVA1 CDH26 DDX10 PTPN2 PLEKHA1 RASA2 CAMKK1 AREL1 IDH3A NSF RPL4 YWHAH EIF4ENIF1 CALM3 ATE1 ASPHD2 ATP5IF1 NRN1 TSNAX APMAP CSK ARL4C PSIP1 ENO4 MIMS2 DSTN THOC7 ACOX1 AMPH TRMT112 RAB39B WDR37 ALDH18A1 REPS1 MRPS27 BSN FXR2 RAF1 TMSB4X ICA1L ANKRD42 LYSMD2 SLC30A3 TUBB DCTN1 TBC1D32 ATXN7L3B NDUFA13 TATDN3 FDX1 GALNT11 NLGN4X RGMA ITM2B DNAJC6 ALDH5A1 TMEM59 ARL6IP1 RAD21 PPIA PLK2 MFAP3L HLF ACTR2 NACC1 IKZF1 PIP4K2B SLC9A6 EEF1A1 RICTOR MSL3 STX17 DHCR24 KIF3C RAC1 BTF3 SERINC3 SMIM13 SLC38A2 TMOD2 COPB1 CYFIP2 PRR3 ABCB7 SAR1B LINGO1 AZIN1 SORT1 ACTR1B PURB CSNK1G3 SCAF8 OPRM1 MCUR1 CKAP5 FOXJ3 ST6GALNAC6 OLFM1 TUBB3 TOMM70 SCLT1 CANX TSC22D1 ANGEL2 RPL14 UBC NABP2 PDCD4 FKBP8 FHL1 ITGB8 HYOU1 CCDC92 SETD4 CKB COPS7A C1orf216 SLC35A5 CADPS2 CCDC85B GLB1 NPY1R ACADVL HACE1 SEMA6B AGAP3 KLHL28 BTRC CDS1 KATNAL1 CERT1 SBDS FAXC KCNA2 DUSP3 TBPL1 SMIM14 PITPNA EIF3M EID1 SLITRK4 CPD ATMIN MTURN DLAT CDK14 KCNJ3 KATNB1 TESK1 EYS DRAP1 DEAF1 TMEM185A PARK7 CRLF3 STXBP1 PAIP1 CNOT7 DNAJC27 EPDR1 NR1D1 KPNA3 DMTN LGI3 CAMK2D ATP6V1A SAP18 SKIL GTF2H2 LMBRD2 EPM2AIP1 ZBTB38 SSB GSK3B TNFSF13B RPL7 DICER1 MLF2 SLC16A7 STK32C DSE B4GALNT1 CCNI FAM199X YPEL5 TPPP WDR13 FLOT1 RUSC1 NDFIP2 MDH1 RAB3A VHL INTS11 TRAK2 PACSIN1 ZFAND2B CNTN6 ELP1 HIGD1A PHYHIPL APBB1 CDV3 OMG OGA PRRC2B YWHAZ ZNF429 STMN2 SLC22A17 ZNF697 TSC22D3 LRRC2 RIGI NDUFB7 CELSR2 PPARGC1A RAN MTPN SESN1 PGK1 C6orf136 MTFR1 GABBR2 SLC25A46 CSNK1D SHOC2 TIMP3 USP9Y MECP2 DYNLL1 PNRC1 CDKN2D PRPF19 TBC1D31 INA ANKRD33B POU6F1 BLCAP PALMD EPB41L1 CAPZA2 MYCBP2 EFR3B SLC60A1 ASPNAT TMEM259 CAP1 SOD2 VPS4B PRKAR1A HBS1L GLIPR1 C1orf115 SSTR2 BEX4 SEMA6D SNX3 MAPK9 FKBP3 INKA2 PURA SLC60A2 SCARB2 SPRYD3 NDRG4 RBM39 ZBTB44 DYNLRB1 CLCN6 UBR7 AJAP1 LUC7L2 TDG PIWIL4 DIRAS2 CHN1 TCEA2 JKAMP WSB2 DACH2 RRAGD NRBP1 CEP78 AASDHPPT GNAI1 KCNAB2 ENO2 CDC42SE1 ARL6IP4 VAMP4 CBX6 PIK3C3 HOOK1 ARPP19 APPL1 ARHGEF9 LIPA NRGN CROCC NME3 INPP4B PDCD2 KLHDC2 SS18 KMT2E NAP1L2 SMIM29 RPS28 HSP90AB1 RAB3GAP1 JAG1 HBP1 CALCRL METTL9 WDR44 HTATSF1 PANK3 ARPC4 RAPGEF5 NR2C2 PITHD1 ZDHHC14 CHD9 LNPEP WTAP RNF111 YY1 AP1M1 RAB2A ATP6V1D NCOA7 CCDC32 ATP6AP1 CYB5R3 ZFR RNF34 ZNF518B ATF4 DNHD1 GNAS TM9SF2 PAK3 NDUFA10 ATP6V1C1 CEND1 KIF1B CLPB DNAJA1 POLD3 EXOC2 BEX1 OTUB1 PPM1K RPAP3 CALM1 UTY STARD4 NDUFA1 GUCY1A1 TM6SF1 ATP6V1B2 PIP5K1C SARAF LAMTOR5 RNF41 MAZ PITPNB PTGR3 SRI TMED7 LZTS3 EMC2 BRINP1 MPLKIP ATP6V1H CHSY3 ATP6V1G1 CHMP2B FAM89B PEG10 GNB1 BAD COX8A GTF2H1 RUNDC3A ACTG1 ZNF251 IGSF8 SPSB3 EIF4E ABHD16A BCAP29 PREPL CD200 SKP1 ADAM23 C2CD5 VPS26A SOD1 TPI1 HMGCR MATK SLC7A14 PGM2L1 AGPS PDE1A SYNC AKAP11 SYT11 HNRNPR PARVA PMS1 KIFAP3 FGFR1OP2 SKIC8 C5orf24 DBNL CCP110 H2AZ1 TMCC1 SHISA5 TPD52L1 DDX6 RAB15 EPN1 ERI2 DAGLA PHF24 RPS2 MFF SCN4B SELENOI TSEN15 MOAP1 RALA CAPN7 SGCE NCOA4 STYX PHF11 FBXL3 TYW2 PGRMC1 ACBD6 AMD1 UQCR10 IDS UBL5 ACYP1 CHM FHIP1A RPS23 MAK YWHAE GHITM TLE5 CCK EIF4A2 SQLE B3GALNT1 GFPT1 CX3CL1 ARL8B TRO CFAP70 SLC38A1 SERINC1 COX7A2L SLC25A11 IDI1 RBM17 GABRB3 RASSF8 KCNJ9 U2SURP VDAC2 GPM6A NIPAL3 INSIG1 SRSF1 PLPP5 TBC1D20 TAPT1 GTF2A1 GALNT13 XRCC5 LRPPRC LRP12 BEX2 ZDHHC17 SMIM8 RPL10 TBXAS1 CISD1 SYNGAP1 TMSB10 SYNJ1 RAPH1 SV2A LRRC8C HSPH1 HNRNPD SEC16A KCNA4 GPM6B TMEM47 SNTB2 ABI1 PTMS ATP6V1G2 TM2D3 CIRBP SCAMP1 EFR3A NUDT21 CA13 BRD3 PEA15 LDB1 NBPF12 P2RY14 MAP2K4 ARHGAP5 TM9SF3 CAMK1 RHOT2 GAPDH ANKH CD99L2 KRAS STRAP CRIP2 VDAC1 SF3B1 SEPTIN3 EIF5 EIF2AK4 SUDS3 SGCB HSPA4L FAM177A1 YTHDC2 SEC62 SCN2B TTC8 ATP2B1 PHAF1 TAGLN3 DPYSL2 NRG2 MPHOSPH6 PRRT1 EIF3B KLC1 GSTM3 NAP1L5 UNC13C KCNJ4 RNF208 RPL15 TSTD2 RPGRIP1L GOLGA7B CHGA SNRK TSLIG3B IVD FBXO45 EIF1B BRK1 SERBP1 FBXO31 TXK RSBN1 MTMR9 TERF2IP MIGA1 TPM3 XPO1 NNAT EWSR1 COPA RPS9 ERVK3-1 MED10 CSF3R RBBP7 RCOR3 BAIAP3 GFOD1 ISCU THAP12 PCNX4 BPNT2 RAB11A WIPF2 GUCY1B1 RXFP1 PTRH2 SYNGR3 EGLN2 LANCL1 SYT4 PDHA1 GPD2 SLC20A1 B4GALT2 NCKAP1 PPP1R9B HNRNPA3 RAB21 YWHAG PSD3 PIANP RGS7BP ST6GALNAC3 P2RY12 PCSK1N RAB1A SERPINB6 BTBD10 LARP1B SVIP PHF20L1 SNAP25 PIGK UBQLN1 SNX13 SORCS3 ABCC4 PSMD12 IL7 CDKN1B FAM217B CBX3 SMARCE1 KDSR NELFCD MRPL19 KIF21A SPRYD7 SPATA2 LMTK2 HSP90AA1 RGS4 EIF1 DCP2 CDK16 CHMP3 YPEL4 ZFYVE27 FAM219B ARMC1 CNOT4 IGFBP5 LYNX1 MAML3 KPNA4 LTN1 TLCD4 TRIM36 LMO3 TCAIM SLITRK1 ORC4 COA1 CAMTA2 COG2 UBA1 LRRTM2 CPE SRSF3 TMEM33 CTXN1 DDX3Y GPN2 ZNF280B MARCKS TPRG1L MIF MAP4K5 TMPO PJA1 GMFB UQCRC2 MOB2 ZBTB18 SCN8A IMPA1 RBM4B RNASEH1 BASP1 GOSR1 LDLRAD3 TSPYL5 TNPO3 DGKQ UBA52 TUG1 MAP4 PFKM TNFRSF25 GOLM1 PSMB1 ATP6V1F TOLLIP ZNG1E ABAT TMEM126B TMBIM6 SYF2 ZNF701 TUBB2A COX16 AK5 PGAM1 SULT4A1 SERP1 UBB MAGEE1 RNF2 VPS41 DNAH6 SCN2A DTWD1 RPL35 DNM1 NLGN4Y PRKD2 PAK1 ELAVL2 IRF2BP2 JPT1 CCDC148 PINK1 COPS6 CPVL SURF4 DDX23 KDM5D MIA2 LPIN1 SBNO1 PDCD6IP MRFAP1L1 PRRC2C DDHD2 MRPS21 SGPP1 SLC75A1 ACTR1A LARP7 BICDL1 CDKL5 ALDH9A1 ZNF33B ATP9B NAPG KBTBD6 NAP1L3 SNX25 NUDT3 MROH7 GABBR1 ARFGEF2 NGEF SMPD4 RCAN2 COCH TAF13 PNMA8A ZNF529 ATP5MC1 GTF2I PDAP1 LONRF2 STRN P4HTM UBA3 RAD23A TTC19 IPO9 POLR2A BBS7 C6orf89 CUL2 RNF175 CLTC COPRS COIL GABARAPL2 CFAP97 MLLT11 RTN4R CNTFR PTMA BRI3BP DYNLT3 POGK UCHL1 NWD2 AVL9 FAM171A2 CNBP KDM7A SNU13 GCLM PPIL4 HIPK3 GAS7 UBE2W TMEM170B GIPC2 SMCO4 ENC1 PCNP CNTN4 ARSK CHST1 ARHGAP1 RPL3 MICAL2 SIAE TUBB4B NEFL CSNK2A2 USP14 SRSF5 FYRD1 RCC2 EXOC5 CNOT9 POLQ GSTO2 CNTNAP1 ATP6V1E1 MRPL4 CAPNS1 RAB6B UFM1 SNCA RNF11 SNX10 RCHY1 SPIN3 SEC14L2 GABRA4 ZNF268 RO60 CLIP3 ZFAND6 RPS7 EEF1G VSNL1 NUP205 COX7B SLIT2 RDH11 AP3M2 NUB1 ADAM10 ANKRD46 WASF1 SCG5 GPI RAB26 PSAP MX1 MXI1 RUFY3 TOMM20 PSD H2AZ2 CLTB GLE1 LRRC8D DHRS7 PRDX1 MSL1 NPTX1 CYRIA SLC25A22 UBQLN2 C11orf87 HPCAL4 SEMA3C ZHX3 VPS4A RNASEK MAPK3 RANGAP1 SERPINI1 TBCA SMIM43 OAZ1 RHEB PRRT2 LNX1 STEAP2 PRNP GABRA5 JAK2 SYN2 ARHGDIA B4GAT1 EIF4H TTL MORF4L1 DHX15 TP53BP1 C18orf32 ACSL6 PCMT1 FAT3 MSS51 HYCC2 DDX39B LSM11 CARS1 WDFY4 CREG2 GNAO1 KCTD2 TMEM67 NGRN ABHD17A GOT2 SSR1 POT1 CD81 CLSTN1 SV2B DNM1L RRM2B TRAPPC8 ZNF451 DBNDD2 RACK1 VPS35 SPIN1 TMEM164 NFE2L1 WFS1 ATG9A PIP4P1 DTX3 PPP4R2 PPP3CC FAT4 UQCC2 CSNK2A1 MRPL32 ATP6AP2 PPME1 GMPS BCAS2 SYT7 HTR2A CHRM1 TAOK2 PAFAH1B2 OGFOD1 FLRT2 RPL29 EFHD2 AP3S1 CDH22 NDUFS1 CAMK2N1 EI24 PPHLN1 UBXN6 ORAI2 PRRC2A NDUFC1 TMX4 LPGAT1 SH3YL1 BTG1 DVL1 MAP1S ABHD17C ZNF483 NCOR1 MAGED1 KIF3A UQCRH WDR36 NAGPA ATG14 TCEAL6 PIN1 GNB2 KHSRP FBXW11 DYNC1H1 VAMP2 DENND11 GABRA2 GNB5 GNAZ RPS3 TPGS2 CDC50A POLR2H AGO3 PGRMC2 POC5 WASL SLC45A1 NTRK3 SNX9 SPAG16 UQCC6 ARL4A SGTB NAA60 RHBDL1 KIDINS220 GLRB JADE1 PCBP1 MMD SELENOM GLO1 LARP6 TAF7 DZIP3 EDEM3 SCRN1 PLAGL1 HMGN3 ZFP91 C14orf132 RMND5A SIPA1L1 PCMTD1 IER5 PRKACB WASHC4 CRKL SYT13 RTN4 ELAVL4 PRKACA CLDND1 FAM133B MORF4L2 ZNF33A CD2BP2 NDFIP1 PDP2 ZNF518A NCDN KLHL2 CA3 ANTKMT NUDT4 NPTXR PDZD8 DYNLL2 MCOLN1 TSPAN7 ATP1A1 GGCX PSMB2 KIAA1549L PRIM2 LRATD1 STOX2 ABI2 HDHD2 RTN3 NAA40 KNOP1 SCN1B STMN1 B4GALT6 SLC1A1 RTN1 ERLIN1 RFK CIZ1 CTTN ATP5MC3 IPO7 CAMK1G PGAP4 ZDHHC21 LRRC4 PARP1 SAR1A ZC3H18 USP5 KANSL3 YWHAQ RHBDL2 CHL1 ADRA1B MGST1 LPIN2 SPHK2 RCN2 GDE1 DCBLD1 PLEKHA3 SLC39A10 ELK4 UBE2N PFDN4 MSMO1 KCNMB4 ERCC5 COXFA4 GPR162 PIGT CDC37L1 KLHDC10 AP2M1 NUAK1 NUP42 TPM1 ARHGEF17 COQ8A HECTD1 RPL32 AP1S2 PAFAH1B1 PPP2CB MSH6 HSPA8 HNRNPK NR1D2 CYB5B PTPN5 PDE2A EPB41L4B SRP14 ID2 AP2A1 SMAD4 AP5M1 TMEM167A SNAPC3 NARS1 MED28 FHIP2A CDIP1 APP NCS1 UBE2D1 SEMA4F EIF2AK2 EDIL3 CRMP1 RPS15 C9orf78 HPS4 KBTBD11 FMR1 CCT2 ARMC10 KCNQ2 CBX5 TMEM59L TXNRD1 FSD1 FEZ2 HID1 CPLX2 SH3GLB2 MAP6 PUM1 POLR3G CIAO3 ATP2B4 SPTLC2 CNIH1 MAP1B PIK3R1 LCA5 DEXI SLAIN2 BCCIP PLD3 PFDN1 AGAP4 VBP1 CMTR1 CNRIP1 FNDC3A FAM171B NCK2 OPA1 SP4 POLR3E PDP1 OAT PLEKHA2 PRKAR1B ATP5MJ GUK1 BAALC MAST3 PEBP1 TMEM260 NME4 LRRFIP2 HNRNPUL2 CMTM4 NDUFA12 NAA30 NFIB NSG2 RC3H2 MTA1 SPOCK2 ATP9A STAT1 CALM2 HNRNPDL FBXL16 SUSD4 ERH KAT7 GOLPH3L ADGRB2 APBA2 TUBA1B STMN3 GSKIP MAP7D2 NOC2L U2AF2 NAA38 SMIM10L2A ZDHHC13 RAB11B FNIP2 MRPL57 FUS RAD23B USP22 LIN7A GABARAPL1 ETFRF1 DKK3 RANBP9 BLOC1S6 PPFIA4 RUNX1T1 ELOVL6 NAP1L1 SMARCA2 TBC1D24 UBL3 PPP3R1 SUB1 TOGARAM1 ZNF706 ADORA1 CFL1 FKBP1A BCL9 GABRD KLF9 NSG1 EML5 SLC25A4 MYL12B TSPOAP1 RBM27 C11orf58 FGF13 RNF187 DDX3X FAM120AOS TCP1 MZF1 TMA7 KCTD13 COG6 MADD PPP6R1 ACTB PRPF8 TSPYL4 DNAJC10 SUMO3 FAM168B RBM48 NAA20 TPD52 SEPTIN11 GDI1 KIAA0513 IP6K1 FBXL2 CDC42 ATL1 DUSP16 NDUFS5 ST8SIA3 GOT1 IER3IP1 SH3GL2 MEF2D SLC9A7 IFT20 DNAJB6 ARF3 ZNF189 KCMF1 CSDE1 RASD1 FAM162A PIAS1 CALY SRP19 WASF3 SLC17A6 ABHD10 MCF2 SLC38A9 TTC13 CNST ZNF302 SREBF2 NECAB1 SLC17A7 ABCF2 RPP38 PJA2 HK1 RPS29 BNC2 SMARCAD1 POMP TMEM263 FBXO32 DGKE FASN ARL6IP5 STIM1 CD46 EXOSC6 CUL5 SRSF2 APLP2 HNRNPA0 CHMP5 ATXN7L3 RALBP1 ATP5PB EIF4G2 ATP5F1B RNF14 QDPR TMX2 MARF1 PCBP2 YIPF5 KCNS1 TMEM167B RPL26 WDR12 FGD1 ZSCAN18 AKIRIN1 PCDH19 PKM UBA5 SPINT2 MINDY2 DGCR2 CADM3 STRIP2 DMXL2 CAMKV SPCS3 PWWP3B FOXRED2 TMEM117 SAT2 PLEKHA8 FSIP1 WBP2 PRMT2 HSDL1 YPEL3 PEX3 NEDD8 GOLGA2 SLC25A23 ZNF207 PLA2G12A UBE2K TMEM8B SRD5A1 MEIS3 SLC2A3 FEM1B CHCHD2 MAP7D1 SELENOF CLU AGPAT1 NPTN NDUFC2 L1CAM SLC22A24 PKIA PTPRN SCN3A RNF149 KPNA1 WIPI2 LRRIQ1 RABGAP1L TRIM23 HDGFL3 ZNF365 APC DLD ADAMTS19 UHMK1 MAPRE3 KDM5C VAV3 ETNK1 RBBP5 KIF1A ARFGEF3 KCNC2 RLIM DIRAS1 MCFD2 HSPA13 PNMA2 SLC12A5 RTL8C DCUN1D5 GGA3 ARF1 IPCEF1 CHPT1 SSX2IP TOX3 API5 IQSEC2 SDHA GPR155 SOWAHA ZRANB2 ATP11B SLC25A43 AP1B1 BNIP3L MAP1LC3B HS6ST1 SHISA7 CNIH2 MRFAP1 RGS17 TRAPPC2 ZC2HC1A ZNF273 TSPAN3 CMAS PNMA1 RPRD1A CCAR2 TAX1BP1 SPCS2 MTCH1 DNAJB14 SCN9A TMEM63B SEM1 ZMIZ2 ANKRD50 ERLEC1 ZNF519 GNG2 RBCK1
Column: ALZ-21-e70012-s018.xlsx-S20_PD_DLB_Micro2_Exc_DEGs-Table_S20_PD_vs_DLB_Micro2_Exc_cluster_DEGs

Genes (674): EYA1 MYO10 CACNB2 RALYL PSPC1 ZBTB16 CACNA1C BCAS3 ACO1 PLCG1 SEL1L3 NTM HS3ST5 ZNF827 ABCC5 CMIP CDH10 EFNA5 N4BP2L1 NIPSNAP2 RAB31 TMEM178B DGKG CHD9 STAU2 CSNK2A1 RYR3 PTK2 ITSN1 RAPGEF3 TRPV1 RORA SLK COL5A3 NWD1 DNM3 CNTNAP5 FGFR1 F3 PAFAH1B1 CLEC16A GABRB3 NAV3 PID1 MBNL2 RHOBTB3 PTGDS MAP3K5 SLC35G2 LRRC4C SMARCA2 RHBDD1 GFAP DLGAP4 ZBTB7C PDE4DIP JAZF1 SLC6A11 PTN PCDH9 SUFU SAMD12 SMARCA4 PDE4B C2orf72 SUGCT CACNA1B SPRED1 UBE2D2 ARID1A ABR CSMD1 ATXN7L1 SCGB2B2 GNAQ HRH1 PPP2R2B IRS2 APBA1 TMX2 CSGALNACT1 SSH2 SCARB1 GRIN1 ARHGEF10L PLIN5 PHACTR1 BDH1 LRP1B MAPK4 STX8 CCND3 GRID1 ZNF280D RIMS1 TNIK RSRP1 MAST4 CTNNA2 NEO1 METRN ASTN2 EPHA6 PTPN13 CCNH CDHR3 RUSC2 ASAP2 CATSPER2 WDR49 CDC42EP4 ZMIZ1 CUEDC1 LGI1 SYT17 DNMT3A ZFYVE21 EMID1 HS2ST1 HSCB KALRN BMP7 TRAPPC9 TFCP2 KANK1 GATAD2B DAB1 PFKL URGCP PSAT1 CADPS SPECC1L LRSAM1 APCDD1 PFKP SFXN5 RBMS3 TMEM184B TMEM117 DHTKD1 RAP1GAP2 LDLRAD3 RGL1 PDE4D ROR1 MMD2 ZFHX3 LGI4 DIP2C SYTL4 RANBP3L GPM6B ZEB2 LCNL1 LRP8 NTRK2 ATP2B2 ZFHX4 IGDCC3 MEGF10 ST3GAL1 CNTN1 SLC24A2 WDR7 BABAM2 NKAIN3 KIAA1755 EGFR C10orf90 DSCAM HSPA12A EPHB1 HS6ST3 IGFBP7 FOXK2 DTNB ADGRG1 SGIP1 PRKN FAM222B CAPZB EPHX1 ALDH1A1 GLI3 PCSK5 SEM1 CD81 TCF4 TMEM120B MEF2C XPO1 PLCG2 ARL17B HK1 CABLES1 AHDC1 SPPL2B STARD13 KAT2B RORB PARD3 CAMK2B SWI5 GPM6A PAPLN GABRA2 MEIS2 NPAS2 TCF20 SASH1 LRFN2 ERBB4 OXR1 CRY2 EIF3A HIPK2 TAOK3 STXBP6 ATP13A5 SPRED2 PITPNA CAMTA1 PDZD2 GYS1 TENM4 MACROH2A1 PRDM16 EEF1D MPHOSPH8 TSPAN7 AVL9 NFAT5 KIAA1671 CS GPAM ATP9B CNTNAP2 NCAM2 PLXNA2 PDZRN3 STX18 TRPS1 KCNQ3 NTRK3 FLRT2 SRGAP3 CTXND1 RBFOX1 SGK3 SPEN MGLL ATG7 ITGA7 KAT6B CADM1 MOXD1 EIF3E DPP7 IQCJ-SCHIP1 RPS6KA2 ATN1 ERC2 RHEB ZXDC SLC6A1 PRKG1 JAK1 RASSF8 FOXN3 ANKDD1A LPIN1 POU6F2 CRADD KIF13A SUGP2 NSMAF ITPK1 PRH1 POFUT3 PDXK ALDH1L1 CARMIL1 AAK1 HEPACAM EFEMP1 SREBF2 MYO9B NHSL1 BRINP2 MERTK TGFBR3 SHROOM3 BAZ2B KLF15 NFIX NCOA2 DLG2 SEPTIN11 UST ARHGAP24 PIR PREX1 RNF150 PLEKHG1 RFTN2 ATXN2 ABCC9 PACS2 NALF1 FARP1 UNC79 PTPRD SH3RF3 STARD3 ARB2A CLASP1 GABBR1 MICALL2 KLHL24 EIF4G3 CTNND2 GALNT18 ZNF804B GRAMD4 SIRPA FNBP4 ADAMTS17 PDE7B FAF1 FAM110B TEF CHST11 RERG LRIG1 NFIB GLCCI1 ESRRG ITPR2 HIF3A DKK3 RAB11FIP4 ACSBG1 IREB2 LRRC4B TRAF3 PRR5 FMNL2 PITPNC1 THRB SLC24A3 ARHGAP32 SLC27A1 DDAH1 GRM3 SLC48A1 PCNX2 SERPINE2 SORCS2 ATP6V0A1 NAV2 CYFIP2 FOXP1 ZER1 ADGRB3 SDC4 ADGRB1 POU2F1 RGS20 SLC25A48 TIMP3 TOM1L2 ARMH4 MGAT5B SPOCK1 TENM2 PDE9A PRR14L PITPNM2 TSC22D4 EVL ASPH GRID2 NISCH NEDD4L SLC38A1 XYLT1 LRRTM4 PPP2R5C BRINP1 GATAD1 FBXL17 EFR3B BAALC ZHX3 CHLSN TPCN1 LRRN1 RXRA ADAM23 LMF1 SLC13A3 APC2 PHYKPL PADI2 IRAG1 TBC1D22A BCKDHB LYVE1 FOS PTCHD1 LARGE1 ARHGAP31 ZBTB20 SHROOM2 PCDH7 PRKRIP1 HP1BP3 PTPRJ ZFYVE28 PPARA GPHN ABHD2 GALNT2 CTDSPL HDAC7 FRMD4A KCNIP1 SCARA3 DENND1A ECHDC2 PRKD1 FLYWCH1 MROH1 TAPT1 SCD5 IFT140 CORO2B EFR3A PREX2 TTYH1 ATRNL1 ATP2B1 TRIM9 PDE1A XPO7 PHYHD1 ATP1A2 GRAMD1B RILPL1 MBD5 FAM193A MKNK2 MPRIP HTT PRRC2C GABRB1 PDGFC DPF3 VAV3 CCSER1 AGAP3 ACSS1 FAM135B FRS2 EPC1 EZH1 TTYH2 PACS1 CDH20 MID1 RALGAPA2 DAAM2 PCCA RHOJ OLFM2 FKBP5 EPN2 GMPR PHACTR3 CADM2 SLC35F1 UBR1 ARHGAP26 LRRC37B EPS15L1 ZHX2 SLC4A4 GLIS3 NOL4 ACSS3 NPL PIK3R1 TCF7L2 OAF DLGAP1 PPP6R2 FGD6 GRK3 MED12L LSAMP PER3 BMERB1 PDE3B PLCE1 NRG3 CAB39 ECE1 LONP2 R3HDM2 CHM CTIF BCL2 LHX2 KLF12 PLCB1 CELF2 TRPM3 TMTC2 ITPKB ITGB5 ASRGL1 CRB1 PLEKHA5 PI4KA CLASP2 CAMK2A ARHGEF4 UBE2G2 ST7L CPEB4 DHFR PSD3 B3GAT1 FBXL7 TRIO DOK5 CPEB3 KY R3HDM1 PKD1 SLC25A29 ADGRL1 FAM171A1 SLC1A3 ATP2C1 OTUD7A JMJD1C HECTD4 PTPRS GRIA2 SDC2 GRIN2C ZNF254 CTNNBIP1 ASAP1 NRXN1 OPCML FGFR2 RGS7 HMGB1 IL17D NPDC1 RGMA CNP MROH7 RNF130 ANK2 SEMA4B EYA2 TAFA5 SOX5 SIPA1L3 RAMP1 KCNN3 TGFB2 ATP13A4 LPP ALCAM DOCK1 UNC5D MDGA2 ELMO1 SLC1A2 DOCK4 ELMOD3 RIN2 KCND3 WWOX GTF2IRD1 MACROD2 PPP2R2C ZNF423 ARHGAP35 SPTBN4 FAM168A ATP2A2 TANK FGF14 ADCY9 CALN1 SPECC1 NCKAP5 STT3B HOPX AUTS2 GLI2 PALM GAB1 NR3C2 KCNIP4 PSD2 ZNF544 NCAN SPAG1 FARS2 NEK6 CAMK2G UBC TOX CERS4 CUX1 GNG7 NCK2 GSE1 GNAO1 BRINP3 PRKCA SFMBT2 ZNF521 KMT5A DGKZ RHOT1 KIAA0930 SGCZ SAMD4A EML6 ZSWIM5 TTYH3 ASH1L HPSE2 ABHD3 FGD4 GSN NDRG3 ZNF33A ATP2B4 LRFN5 SMAD3 SGCD PPP1R1B EFHD1 ANO5 MAPT OSBPL6 FYN ABLIM1 APBA2 MAML2 SRGAP1 PTPRG FAM120B SPON1 GPC5 TNRC6A AHCYL2 UGP2 NDRG2 C1orf21 CDH4 PHF21B RABGEF1 EEF2K ADGRL3 NINL
Column: ALZ-21-e70012-s001.xlsx-S23_AD_PD_Astro2_DEGs-Table_S23_AD_vs_PD_Astro2_cluster_DEGs

Paper: PMC12061851 (part 3 of 5)
